Paper: PMC9330057
Source: Rummagene, which extracts columns of genes from supplementary tables. Genes are given as human symbols even where the study used another organism, and not in the table's order.

Column: Table2.XLSX-Sheet1-Supplementary_Table_2_Results_of_module_analysis
Caption: Click here for additional data file
Genes (48): CCND1, MDM2, ALB, CCNE1, VEGFA, RPS6KB1, CCNA2, NR3C1, MAPK8, STAT1, SIRT1, CCNB1, MTOR, STAT3, MAP2K1, HIF1A, EGFR, TNF, MAPK1, ABL1, AR, HRAS, HSP90AA1, ESR1, ERBB2, IL2, HDAC1, SRC, PTGS2, CDK1, BCL2L1, CDK6, MMP2, TERT, JUN, CDK2, CASP3, PGR, CASP8, MMP9, PARP1, PPARG, XIAP, CDK4, MAPK14, MCL1, MAPK3, AKT1

Column: Table2.XLSX-Sheet1-Unnamed_4
Caption: Click here for additional data file
Genes (43): PLG, NOS3, PIK3CA, PIK3R1, PLK1, PRKDC, PDGFRB, CCND2, PPARA, REN, LCK, PRKCD, APP, ICAM1, PRKCA, ESR2, ABCB1, CHEK1, JAK3, TOP1, KIT, NOS2, MPO, GSK3B, PTK2, SELE, CREBBP, ALK, JAK2, DNMT1, SERPINE1, JAK1, KDR, AKT2, VCAM1, CHEK2, FYN, RET, RAF1, MET, FGFR1, EZH2, ACE

Column: Table1.XLSX-Sheet1-Supplementary_Table_1_343_Overlapping_targets_of_LSYQ_Decoction_and_bladder_cancer
Caption: Click here for additional data file
Genes (343): PTPN1, STAT3, CCNB2, MAPK14, CYP3A4, ADORA2B, PLEC, TGM2, MME, HIF1A, AKT3, CDK5, CSNK2A1, POLA1, SIRT2, GSK3B, AHR, MAP2K6, VEGFA, CYP2D6, ILK, MAPK3, CYP1A1, BRD4, MMP2, SERPINE1, UGCG, PARP1, EPHX2, AKT2, OPRM1, MAP2K2, IMPDH2, PIK3CB, PABPC1, CYP1B1, CSNK1D, NOS2, ARG1, MAPK9, NR1I2, IGF1R, ALOX5, CYSLTR1, ELANE, MMP9, AKR1C2, RBP4, PIK3R1, IRAK1, FUT7, ESR2, SMO, FASN, CTSL, MIF, NR1H3, ADORA2A, MMP8, STAT1, PDGFRA, CTSB, ACE, TRAP1, FUCA1, CCNA2, CDK6, CHRNA4, CCND2, KDR, DRD2, ABCC1, NLRP3, CDK4, TYMP, SIRT1, TOP2A, TSPO, MAPK8, FLT3, PRF1, RPS6KB1, PRKCA, KIT, TYMS, CCND1, RXRA, ANPEP, BCHE, PGR, PSEN1, AXL, KDM5C, FGFR1, NR1H2, JAK3, TDO2, MMP14, MMP1, MAP3K7, TRPV4, APEX1, PTGS2, TTK, SELE, HSPA8, KIF11, MAP3K11, FGFR4, MAOA, MST1R, TNKS, PLG, XDH, AKR1B10, BMX, KCNA3, CREBBP, PIK3CG, NOX4, PIK3CA, TTR, PTK6, PTGS1, MAP2K1, KDM6B, EIF2AK3, PIK3CD, AR, RIPK2, MAPKAPK2, VCAM1, NTRK3, PTK2, ESR1, BRD3, CCND3, CBR1, BIRC2, PTGER2, FDFT1, ERBB2, AGL, KDM1A, PRKCZ, PRKDC, CHEK2, DYRK2, PDPK1, CXCR1, PRKCB, CCR2, HSD17B1, HMGCR, POLB, SPHK2, CCNB1, TK1, MDM4, AURKA, MKNK2, PTPRG, F10, TYK2, SUZ12, BRAF, CHRNA3, PLAT, PDE5A, KLK2, CCNA1, ODC1, DNMT1, CASP8, RET, RAF1, CPT1B, CA9, ITGAL, EPHB4, CDC25B, CDK9, PDGFRB, HDAC3, CYP17A1, TERT, SNCA, MAP2K3, ALDH2, FLT4, ABL1, ABCG2, TYRO3, PTK2B, FAP, DAPK1, HTR1B, MMP7, CYP1A2, CTSD, CXCR3, CYP2C19, SRC, CYP19A1, AKR1A1, TGFBR1, CTSS, STS, ADAM10, CASP3, PGF, MMP12, TNF, PFKFB3, MMP3, ESRRA, FYN, PNP, CXCR2, TRPV1, NOS3, HSD17B2, F2RL1, HDAC6, TAAR1, MCL1, PDK1, FGFR3, JUN, ABCB1, MET, ALOX15, FTO, MMP13, HRAS, PIM1, WEE1, CCNE1, EDNRA, SHBG, NQO2, PDE4B, GLI1, PLK1, HSP90AA1, CSF1R, RPS6KA5, AGTR1, CDK1, PTAFR, ST6GAL1, HDAC4, IL6ST, NEK6, SLC6A3, HTR1D, PPARA, JAK1, MPG, ROCK2, SRD5A1, IL2, DAPK3, PLAU, LCK, SPHK1, FUT4, NUAK1, OPRD1, HDAC1, PRKCD, F3, KDM3A, DRD1, INSR, MERTK, MTOR, PDE4D, GHSR, LDHB, ROCK1, AKR1C4, CCNE2, CYP24A1, EGFR, MPO, MAPK1, LDHA, SLC5A2, THRA, ICAM1, COMT, MAP2K4, CHEK1, MYLK, NR3C1, OGA, CYP2C9, XIAP, ALK, PRSS3, GSTM1, BCL2L1, DRD4, CCR3, IGFBP3, SRD5A2, IDH1, CETP, ESRRB, EZH2, PPARG, ALOX12, IDO1, NR1H4, PLA2G2A, HDAC9, BCL2, AKR1C3, CHRM3, AURKB, ROS1, AKR1C1, CALM1, TYR, AKT1, PON1, P2RX7, ALB, HDAC8, TLR9, FLT1, NTRK2, PHLPP2, GSK3A, APP, TBXAS1, CDK2, JAK2, REN, TOP1, SHH, MDM2
